Gene lists read by software from the paper's tables and supplementary files (Rummagene). Names were converted to human gene symbols, whatever the organism studied; row order is not kept.

Genes (5): GSTM1 HMOX1 SOD1 CAT BCL2
Column: fmolb-07-00163.nxml--Gene
Caption: Mix (Fermentas GmbH, St. Leon-Rot, Germany). The primers in this study are described in **Table 2**  List of quantitative real-time PCR primers used in the studyNrf2HO-1Bcl-2BaxSODCATGSTM1ACTIN

Paper: PMC7403229
